Paper: PMC7890064
Gene lists read by software from the paper's tables and supplementary files (Rummagene). Names were converted to human gene symbols, whatever the organism studied; row order is not kept.

Column: 41598_2021_Article_83713.nxml--Gene_Name
Caption: were used to determine mRNA transcript copy number in individual reactions. Primers specific for TRPV**1**  Primers specific for TRPV1-6, PIEZO1-2, GAPDH, and MYOCTRPV1ReverseTRPV2TRPV3TRPV4TRPV5TRPV6PIEZO1PIEZO2GAPDHMYOC
Genes (10): GAPDH MYOC PIEZO1 PIEZO2 TRPV1 TRPV2 TRPV3 TRPV4 TRPV5 TRPV6
